Gene lists read by software from the paper's tables and supplementary files (Rummagene). Names were converted to human gene symbols, whatever the organism studied; row order is not kept.

Genes (11): SDCBP DENND2B ST14 CRYBG1 CADM1 KLF6 CDK2AP1 ST7 RECK MMP11 IL24
Column: Table_1.XLSX-Sheet1-Unnamed_1
Caption: CA, United States. Reference genes and specific gene primers are listed in Supplementary Table **S1**  Click here for additional data file

Paper: PMC5559499
